Paper: PMC12056120 (part 1 of 2)
Gene lists read by software from the paper's tables and supplementary files (Rummagene). Names were converted to human gene symbols, whatever the organism studied; row order is not kept.

Column: 41598_2025_99258_MOESM1_ESM.xlsx-Sheet1-Related_genes_in_LASSO_feature_list; 41598_2025_99258_MOESM1_ESM.xlsx-Sheet1-Related_genes_in_MCFS_feature_list; 41598_2025_99258_MOESM1_ESM.xlsx-Sheet1-Related_genes_in_LightGBM_feature_list
Genes (1822): A1BG A4GALT AACS AAK1 ABCB9 ABCC4 ABCC8 ABCD4 ABCG1 ABHD11 ABHD16B ABHD18 ABHD2 ABI2 ABR ABTB1 ACACB ACAD10 ACAD9 ACBD3 ACBD6 ACIN1 ACKR5 ACLY ACOT11 ACOT7 ACOX2 ACOX3 ACSF2 ACSL1 ACSS1 ACSS2 ACTL6A ACTN1 ADAM12 ADAMTS7 ADAP1 ADAP2 ADARB2 ADCK1 ADCY9 ADGRF1 ADGRG5 ADI1 ADIG ADIPOR2 ADK ADPRHL1 ADSL ADSS1 AEBP2 AFF3 AFG3L2 AGAP3 AGBL2 AGBL5 AHCYL2 AHNAK2 AIFM3 AIG1 AK5 AK7 AKAP1 AKAP13 AKT1 ALCAM ALDH1A3 ALDH3B2 ALDH5A1 ALDOA ALOX5 ALPK2 ALPK3 ALYREF AMDHD2 AMN1 AMPD2 ANAPC5 ANK1 ANK2 ANKH ANKRD11 ANKRD33B ANKRD42 ANKRD6 ANKS1A ANKS1B ANO7 ANXA13 AOPEP AP2M1 AP3B1 AP3B2 AP3D1 AP5S1 APEH APOM APPBP2 AQR ARAP3 ARFGAP2 ARFGEF1 ARGFX ARGLU1 ARHGAP12 ARHGAP15 ARHGAP22 ARHGAP26 ARHGAP33 ARHGAP44 ARHGEF10L ARHGEF40 ARHGEF7 ARID1A ARID1B ARID5B ARL13B ARL15 ARL4D ARL6 ARMC5 ARNT2 ARRDC5 ARSI ASAP1 ASB1 ASB10 ASB8 ASCC2 ASF1B ASIC2 ASNSD1 ATG2B ATG4C ATM ATP10B ATP11A ATP2B2 ATP2C2 ATP6V0A2 ATP6V0D1 ATP6V1F ATP6V1H ATP9A ATP9B ATR ATRN ATXN1L ATXN7L2 AXIN1 AXL B3GNT2 B3GNT7 B4GALT2 B4GALT5 B4GALT7 BAD BBLN BBS2 BBX BCAS2 BCAS3 BCL11B BCL2 BCO2 BDP1 BEND2 BFSP1 BICDL1 BICDL2 BLK BLMH BLOC1S5 BLZF1 BMAL1 BMERB1 BMP8A BNIP2 BRD1 BRD3 BRD4 BRDT BRIP1 BRMS1 BRPF3 BRSK2 BRWD1 BSN BTBD9 BTC C11orf58 C15orf40 C16orf95 C18orf21 C1QL4 C1QTNF6 C1RL C1orf21 C20orf96 C2CD3 C5orf34 C8orf48 C9orf152 C9orf40 CABIN1 CABLES1 CACNA1C CACNA1H CACNA1I CACNA2D2 CACNA2D3 CAD CALCOCO2 CALD1 CALN1 CAMK2B CAMKK1 CAMTA1 CAND1 CAPN8 CARM1 CARS2 CASKIN1 CASKIN2 CASP8 CASR CASZ1 CATSPERG CATSPERQ CBFA2T3 CBX7 CC2D1A CC2D1B CCAR2 CCDC116 CCDC12 CCDC125 CCDC148 CCDC33 CCDC57 CCDC85C CCDC93 CCDC9B CCL17 CCL20 CCL27 CCL28 CCN1 CCN4 CCN5 CCNA1 CCNB1 CCND2 CCNG1 CCPG1 CCR3 CD164L2 CD276 CD82 CD8A CDADC1 CDC14B CDC25B CDH15 CDH19 CDH23 CDH4 CDHR5 CDK17 CDK18 CDK19 CDKL3 CDYL CELF3 CEMIP CENPN CEP152 CEP164 CEP44 CEP68 CERKL CERS2 CFAP298 CFAP410 CFAP43 CHD6 CHD8 CHEK2 CHFR CHID1 CHIT1 CHLSN CHMP2B CHN1 CHRDL2 CHRNA4 CHST1 CHST8 CHTF8 CHUK CILP2 CIMAP1D CIMAP2 CLASRP CLCN7 CLDN12 CLDN18 CLDN4 CLEC16A CLIC6 CLIP2 CLIP3 CLK2 CLN5 CLN8 CLPSL2 CLPTM1L CLSTN1 CMPK2 CNBD2 CNEP1R1 CNIH4 CNNM4 CNOT1 CNOT8 CNTN4 COA1 COG1 COG3 COL11A2 COL15A1 COL27A1 COL6A2 COL9A2 COMMD10 COMMD9 COMT COP1 COPB1 COPZ1 COQ10A COQ2 CORO2B COX10 COXFA4L3 CPNE6 CPNE7 CRAT CREB1 CREB3L2 CREG2 CRTC1 CRY2 CRYBB1 CRYL1 CSMD2 CSRNP1 CSRNP2 CSTB CSTF3 CSTPP1 CTBP2 CTC1 CTDP1 CTIF CTNNA1 CTNNA2 CTNNA3 CTNNBIP1 CTNNBL1 CUL3 CUL7 CUL9 CUX1 CUX2 CXADR CYC1 CYFIP1 CYLD CYP4V2 CZIB DAB2IP DBF4B DCAF11 DCAF4 DCAF4L1 DCAF7 DCAF8 DCTN3 DDX39A DDX4 DDX42 DDX52 DEGS2 DENND1A DENND1B DENND2B DENND3 DENND4B DERA DERL2 DEXI DGKA DGKG DGKI DGLUCY DGUOK DHCR7 DHRS3 DHRS7 DHX15 DHX38 DICER1 DIP2A DIP2C DIS3L2 DLGAP1 DLGAP2 DLK2 DLL1 DMAC2 DMTF1 DMXL1 DNA2 DNAAF5 DNAH1 DNAH10 DNAH17 DNAJB1 DNAJB11 DNAJB12 DNAJB13 DNAJC13 DNAJC27 DNHD1 DNMT1 DNMT3B DOCK1 DOCK10 DOCK9 DPEP3 DPF3 DPH6 DPP7 DPYS DRG2 DTD2 DUOX1 DUS1L DUSP3 DUSP6 DYNC1H1 DYNC2LI1 DYNLL1 E2F1 E2F2 E2F4 ECHDC3 ECT2 EEFSEC EFCAB14 EFR3B EGLN2 EHBP1L1 EHD2 EHMT2 EIF2AK2 EIF2B3 EIF2S2 EIF3A EIF3D EIF4E EIF4E1B EIPR1 ELAVL1 ELF2 ELFN2 ELL2 ELMO1 EMC1 EMC9 EMG1 EMILIN2 EMILIN3 EML6 ENGASE ENKD1 ENTPD4 ENTREP1 ENY2 EP400 EPB41 EPC1 EPHB4 EPN3 EPS8 ERBB4 ERBIN ERCC1 ERF ERGIC1 ERI3 ERO1A ERP27 ERVMER34-1 ESPN ESRRB ESYT2 ETHE1 EXOC2 EXOC4 EXOC7 EXOG EXT1 EXTL3 EYA3 F2 F2RL3 FABP6 FADS6 FAM120B FAM168B FAM169A FAM171A1 FAM193A FAM194C FAM20B FAM219B FAM234A FAM3D FAM81A FANCL FARSA FASN FBLIM1 FBLN2 FBRSL1 FBXL12 FBXL13 FBXL18 FBXL19 FBXO10 FBXO21 FBXO31 FBXW8 FER1L5 FERMT1 FGFR2 FGFRL1 FHAD1 FHIT FIBP FIP1L1 FKBP5 FLCN FLII FLNC FMNL1 FMOD FN3K FOLR1 FOSL2 FOXA1 FOXC2 FOXK1 FOXK2 FOXN3 FOXP1 FOXRED2 FPGS FRA10AC1 FRMD1 FRMD3 FRMD4A FRYL FSTL4 FTMT FTO FUS FZR1 GABARAPL2 GABBR1 GABRR2 GAD1 GAK GALC GALNT16 GALNT2 GALNT8 GAN GAPVD1 GAREM1 GAREM2 GAS7 GATAD2A GATAD2B GBA1 GBX1 GDF15 GDNF GDPD3 GDPD5 GET1 GFOD1 GGACT GIMAP1 GIT2 GJA5 GLCCI1 GLG1 GLI2 GLMP GLP1R GMFB GNAO1 GNAS GNB1L GNB4 GNG2 GNG7 GNRH2 GNRHR GOLGA3 GOLGB1 GORAB GP2 GPAT4 GPBAR1 GPC2 GPR137B GPR75-ASB3 GPR88 GPRC5B GPRC5C GPRIN2 GPX3 GRB14 GRHL1 GRIK3 GRIN3B GRIP1 GRK5 GSE1 GSK3B GSR GTF2A1 GTF3C1 GTF3C6 GUCY1B1 GUF1 GYPC GZF1 H1-4 HADH HAGH HAP1 HAPSTR1 HAS3 HBS1L HCN3 HDAC1 HDAC4 HDLBP HEATR1 HEATR6 HEMK1 HERC2 HERC4 HGFAC HIC1 HIPK1 HIPK4 HIVEP3 HLA-DRA HMBS HMGCL HNRNPF HNRNPL HNRNPUL1 HOMER2 HOOK2 HPGDS HRH1 HSD11B1 HSD17B1 HSD17B14 HSD17B4 HSPH1 HTT HUS1 HVCN1 HYAL2 HYI IBA57 ICE1 ID1 IFFO2 IFNA5 IFT122 IFT172 IFT81 IGF2R IGFALS IGFBP2 IGFBP5 IGSF8 IHO1 IL12RB1 IL17RD IL20RA IL40 IL4R ILF3 IMPA1 IMPA2 INF2 ING3 INKA2 INO80 INO80B INO80E INPP5A INPP5F INPPL1 INSM1 INTS2 INTU IPO13 IPO4 IRAK4 IRF4 IRF9 ISLR ITCH ITGA2B ITGA6 ITGA7 ITGAM ITGB4 ITGB5 ITGB8 ITPK1 ITPR1 ITPR2 ITSN1 IVD IZUMO2 JADE2 JDP2 JHY JOSD1 JUP KAT6B KCNAB2 KCNC1 KCNC4 KCNG2 KCNH3 KCNIP1 KCNJ15 KCNJ4 KCNK12 KCNK15 KCNK9 KCNQ1 KCNQ5 KCTD18 KCTD19 KCTD5 KDM1B KDM2B KDM4B KDSR KIAA0232 KIAA0319 KIAA0930 KIAA1586 KIAA2012 KIF23 KIF6 KIFAP3 KIFC1 KLF13 KLF15 KLF17 KLHDC4 KLHL12 KLHL14 KLHL29 KLHL35 KLHL36 KMT2E KNDC1 KPNB1 KREMEN1 KREMEN2 KRIT1 KRR1 KRT13 KRT35 L3HYPDH L3MBTL2 LAMA3 LAMB2 LAPTM4B LARP4 LCA5L LCN2 LDB1 LDB3 LDHD LDLR LDLRAP1 LEKR1 LEO1 LETM2 LHX1 LHX6 LIMD1 LIMK1 LIMS1 LLGL2 LMAN2 LMF1 LONP1 LONRF2 LPGAT1 LPIN3 LRFN1 LRIG2 LRP1 LRRC59 LRRC8D LRRFIP1 LRRFIP2 LRRIQ1 LRRK1 LSM2 LTB LTBP1 LTBP3 LY6K LYN LYPLA2 LYSMD3 LYZL4 MACF1 MAD1L1 MAEL MAG MAGIX MAGOHB MAK16 MAL MAML1 MAML3 MAP10 MAP1S MAP2 MAP2K4 MAP3K14 MAP3K20 MAP3K8 MAP4 MAP7D2 MAPK4 MAPK8IP1 MAPK8IP3 MAPKAP1 MAPRE2 MAPT MARCHF2 MARCHF3 MARCHF6 MARS2 MASP2 MATK MATR3 MAU2 MBD1 MBD3 MCC MCCC1 MCCC2 MCF2L MCOLN2 MCOLN3 MCRS1 MCU MDC1 MDM2 MDN1 MED13L MEGF11 MEMO1 MEST METRNL METTL5 METTL9 MFAP4 MGLL MGRN1 MIA2 MICAL2 MICALL2 MID1 MILR1 MINDY2 MIP MIS12 MISFA MISP MKLN1 MKS1 MLH3 MLLT1 MMP17 MMRN1 MNMIP1 MOB2 MOB3A MOB3C MOGAT2 MORC1 MORC3 MPC1 MPC1L MPPED1 MPRIP MRAP MRC2 MRFAP1 MRPL1 MRPL34 MRPL47 MRPS15 MSANTD2 MSH4 MSI2 MSRA MSS51 MTA1 MTCL1 MTDH MTERF4 MTHFD1L MTMR14 MTMR9 MTSS2 MUC4 MVB12B MVP MXD1 MXRA7 MYBL1 MYBL2 MYBPC1 MYBPC2 MYL12B MYO10 MYO18A MYO1B MYO5B MYO6 MYO7A MYO9B MYOG MYOM2 MYSM1 MYT1L N4BP2L1 NAA60 NACA2 NADK2 NAGA NAGLU NAT1 NATD1 NAV1 NBAS NCALD NCAM2 NCK2 NCOR1 NCOR2 NDEL1 NDRG4 NDUFA12 NDUFA3 NDUFAB1 NECTIN1 NECTIN4 NEK2 NEK6 NELFA NEO1 NES NET1 NEU1 NEURL1 NEURL4 NFAM1 NFAT5 NFATC1 NFATC2 NFIA NFIC NFKBIZ NFU1 NFX1 NFYC NHERF2 NHSL2 NHSL3 NIBAN1 NIN NIPA1 NIPSNAP1 NISCH NKX2-8 NLRP9 NLRX1 NMD3 NOTCH3 NOVA2 NPAS1 NPBWR2 NPHP4 NPR2 NR2E3 NRF1 NRP2 NRXN3 NSL1 NSUN6 NSUN7 NTM NTN4 NUCKS1 NUDC NUDCD1 NUDCD3 NUDT16 NUMBL NUP210 NUP42 NVL NXN OAS1 OBI1 OBSCN OCA2 OCLN ODAD2 OGA OGFOD3 OLFML2B OLR1 OMA1 OPCML OPLAH OPRL1 OPTN OR52H1 OSBPL10 OSGIN2 OSTC OTUD3 OVCH2 OXER1 P2RX4 P2RY6 P4HA1 PACS1 PACSIN2 PACSIN3 PAK4 PALD1 PAM PANK2 PANK4 PAPLN PAQR5 PARD6G PARG PARL PARP11 PARP6 PARP8 PCBP3 PCCA PCDH12 PCDH15 PCNA PCNX1 PCNX2 PCSK6 PDCD11 PDCD7 PDE4C PDE5A PDE7A PDE7B PDE9A PEAK1 PEBP1 PELI3 PELP1 PEPD PFKFB3 PFKL PFKP PGBD2 PGLS PGP PGPEP1 PHAF1 PHAX PHF21A PHIP PHRF1 PHYHIP PIAS2 PIGG PIGH PIK3AP1 PIK3R6 PISD PITPNC1 PITRM1 PIWIL2 PKM PKN1 PLA2G7 PLAGL1 PLCE1 PLCG2 PLCH1 PLCL2 PLEC PLEKHA6 PLEKHG1 PLEKHG6 PLEKHO2 PLIN1 PLOD1 PLPPR2 PLVAP PLXDC1 PLXNA2 PM20D2 PML PNKP PNMT POC1A PODXL2 POFUT2 POLA2 POLE POLL POLN POLR2A POLR2B POLR2F POMGNT1 POMK POMT2 POU2AF1 PPARA PPARGC1B PPCDC PPFIBP2 PPIL2 PPM1H PPM1L PPME1 PPP1R10 PPP1R14A PPP2R1A PPP2R1B PPP2R5C PPP2R5E PPP3CA PPP4R3A PPRC1 PPT1 PPT2 PRDM11 PRDM16 PRDM2 PREX1 PRKCB PRKCZ PRLR PRMT7 PRODH PRPF38B PRPF39 PRPSAP2 PRR23A PRR7 PRRC2A PRSS38 PRX PSD2 PSMD6 PSME3IP1 PSMG4 PSPN PSTPIP2 PTGDR2 PTH1R PTK2 PTPN12 PTPN4 PTPRG PTPRN2 PTPRS PUS1 PUS10 QDPR QRICH1 QTGAL R3HDM2 RAB11FIP3 RAB11FIP4 RAB20 RAB25 RAB27A RAB31 RAB34 RAB35 RAB3GAP1 RAB43 RAB5A RAB8A RABEP1 RABEP2 RACGAP1 RAD51B RAD54L RADIL RALGPS1 RALGPS2 RALY RANBP1 RANBP3 RAP1B RAP1GAP RAPGEF1 RAPSN RARG RASA3 RASGRP4 RASL10B RASL12 RBFA RBFOX3 RBM19 RBM20 RBM42 RBM44 RBMS1 RBPMS RBSN RCC2 REEP3 RELA RERE REXO1 RFWD3 RFX2 RGL3 RGMA RGS6 RGS9 RHAG RHBDL3 RHEB RHEBL1 RHPN1 RIMS3 RIN3 RIOK3 RIT2 RMND1 RNASEH2B RNASET2 RNF126 RNF141 RNF144A RNF185 RNF207 RNF213 RNF4 RNF40 RNF44 RNPC3 RNPEPL1 ROBO2 RPGRIP1L RPH3AL RPL11 RPL22L1 RPL30 RPL32 RPP30 RPRD2 RPS12 RPS15A RPS21 RPS29 RPS6KC1 RPS9 RPTOR RRM2 RRP1 RSPH9 RSRC1 RTN4R RTN4RL1 RTRAF RUFY1 RUNX1T1 RWDD4 RXRB RYR3 S100PBP SACK1D SACS SALL2 SAMD10 SAMD11 SAMM50 SART3 SCAF1 SCAMP5 SCARB1 SCG2 SCMH1 SCN2B SCO1 SDC4 SDE2 SEC13 SEC14L1 SEC23B SEC24A SEL1L SELENOK SELENOW SENP7 SEPSECS SEPTIN7 SERHL2 SERPINA1 SERPINB6 SETD1A SETD1B SETD3 SEZ6L SFPQ SFSWAP SFXN5 SGCA SGCD SGK1 SGMS1 SGSM1 SGSM2 SGSM3 SH2B1 SH3BP5 SH3PXD2B SH3RF3 SHANK2 SHANK3 SHF SHMT2 SHROOM3 SIDT2 SIGLEC1 SIK2 SIL1 SIPA1L1 SIPA1L3 SIRPD SIRPG SIRT1 SIRT2 SKI SKIC3 SLAIN1 SLAMF8 SLC10A5 SLC10A7 SLC12A4 SLC12A5 SLC12A6 SLC16A1 SLC16A14 SLC1A7 SLC22A13 SLC22A17 SLC25A28 SLC25A29 SLC25A39 SLC25A47 SLC26A2 SLC26A6 SLC28A2 SLC29A3 SLC35B4 SLC35F3 SLC35F4 SLC37A1 SLC37A2 SLC39A14 SLC41A1 SLC41A3 SLC44A2 SLC44A3 SLC44A4 SLC45A4 SLC46A2 SLC47A1 SLC49A3 SLC4A2 SLC4A8 SLC5A10 SLC5A9 SLC66A2 SLC66A3 SLC6A19 SLC6A6 SLC6A9 SLC7A8 SLC8A3 SLC9A9 SLC9D1 SLF2 SLIT1 SLIT3 SLTM SMAD3 SMAD4 SMAP2 SMARCA5 SMC2 SMCO4 SMG6 SMIM8 SMOC1 SMOC2 SMPD3 SMTN SMYD3 SNAP47 SNAPC1 SNAPIN SND1 SNF8 SNRNP200 SNRPB SNRPB2 SNRPG SNTB2 SNX29 SNX8 SOHLH2 SOX4 SP1 SP100 SP110 SP3 SPATA2 SPATA4 SPATA6 SPDL1 SPEF2 SPG7 SPOPL SPRED2 SPRY2 SPSB1 SPTB SPTBN1 SQSTM1 SRC SRFBP1 SRGAP3 SRP54 SRRM1 SRRM2 SRRT SRSF11 SSH2 ST3GAL3 ST6GAL1 STAC3 STARD13 STARD7 STAT3 STIM2 STK10 STK39 STK40 STPG1 STRAP STRIP1 STRIP2 STX18 STX2 STX3 STX4 STX6 STX8 SUCO SUGP2 SULF1 SUN2 SUN3 SYCP3 SYN3 SYNE1 SYNE3 SYNJ2 SYNPO SYNRG SYTL2 SZT2 TAB2 TAF12 TAF4 TAF6L TAGLN TAOK2 TAOK3 TAP2 TAX1BP1 TBC1D1 TBC1D22A TBC1D7 TBCD TBL1XR1 TBL3 TBXA2R TBXAS1 TCAF2 TCEAL8 TCIRG1 TCP10L TDRD12 TDRD6 TEAD4 TENT4B TEP1 TESK1 TET1 TET3 TEX101 TEX12 TEX14 TEX264 TFCP2L1 TFDP1 TFDP2 TFG TFIP11 TGFBI TGM3 THADA THAP12 THBS2 THBS3 THEM6 THOC1 THOC2 THRA THRAP3 TIAM1 TIGAR TIGD3 TIMELESS TIMM22 TJAP1 TJP2 TLE2 TLE3 TLE4 TLL2 TLN1 TMCO4 TMEM106B TMEM108 TMEM141 TMEM144 TMEM147 TMEM219 TMEM230 TMEM266 TMEM44 TMEM63C TMEM67 TMEM70 TMEM94 TNFAIP2 TNFRSF10B TNFRSF10D TNFRSF21 TNFRSF25 TNFSF9 TNIK TNKS2 TNPO2 TNRC6A TNS1 TNS3 TOLLIP TOMM20L TOP3B TP53 TP53AIP1 TP53INP1 TPCN1 TPCN2 TPD52L2 TPM4 TPX2 TRAF5 TRAK1 TRAP1 TRAPPC9 TRIB3 TRIM11 TRIM27 TRIM3 TRIM39 TRIM44 TRIP4 TRMT10C TRMT61A TRNP1 TRPM4 TRPV1 TRPV5 TRUB1 TSC22D1 TSGA10 TSLIG3C TSNARE1 TSPAN18 TSPAN9 TSSK4 TTC19 TTC21B TTC32 TTC7B TTLL1 TTLL5 TTPAL TTR TTYH2 TTYH3 TUB TUBB TULP2 TUT1 TXNRD1 TYK2 TYSND1 UBAC2 UBE2E1 UBE2E3 UBE2F UBE2G2 UBE2O UBE4B UBIAD1 UBR2 UBR5 UBTD1 UBTF UBXN6 UCP3 UGGT1 UHRF1 ULK1 ULK2 UNC119 UNC5A UNC5CL UNC80 UNKL UQCC1 UROS USF3 USP15 USP24 USP33 USP36 UTP23 UVSSA VAPA VAV2 VCL VEPH1 VILL VIPR2 VOPP1 VPS25 VPS33A VPS35L VPS45 VPS51 VPS52 VPS53 VPS54 VPS8 VRK3 VRTN VWA3B WDCP WDFY4 WDR26 WDR27 WDR36 WDR4 WDR59 WDR7 WDR70 WDR75 WDR88 WDR90 WLS WNT10B WNT11 WNT5A WRNIP1 WSB2 WSCD1 WWP2 XPO4 XRCC6 XRN1 YEATS2 YIF1A YJU2B YLPM1 YPEL3 YTHDF2 YY1 ZAP70 ZBED11 ZBED4 ZBTB17 ZBTB26 ZBTB4 ZBTB40 ZBTB48 ZBTB9 ZC3H13 ZC3H3 ZC3H8 ZCCHC24 ZDHHC18 ZDHHC21 ZDHHC5 ZDHHC7 ZEB2 ZFAND4 ZFAT ZFC3H1 ZFHX3 ZFTRAF1 ZFYVE16 ZFYVE9 ZGRF1 ZKSCAN7 ZMIZ1 ZMPSTE24 ZMYM4 ZMYND11 ZNF106 ZNF121 ZNF174 ZNF197 ZNF267 ZNF282 ZNF311 ZNF354A ZNF362 ZNF397 ZNF415 ZNF419 ZNF423 ZNF443 ZNF446 ZNF451 ZNF48 ZNF488 ZNF496 ZNF497 ZNF516 ZNF517 ZNF582 ZNF589 ZNF592 ZNF614 ZNF660 ZNF669 ZNF684 ZNF740 ZNF784 ZNF799 ZNF843 ZNHIT6 ZNRF3 ZRANB1 ZSCAN26 ZWILCH ZZEF1

Column: 41598_2025_99258_MOESM3_ESM.xlsx-Sheet1-LASSO_feature_list
Genes (480): AAK1 ABHD18 ABI2 ABTB1 ACAD9 ACBD3 ACBD6 ACOT11 ACOT7 ACOX2 ACOX3 ACSL1 ADI1 AFF3 AGBL5 AK5 ALCAM AMPD2 ANK2 ANO7 AP2M1 APEH ARGFX ARHGAP15 ARHGEF10L ARID1A ARL13B ARL6 ASB1 ASNSD1 ATG4C ATP2B2 ATR ATXN7L2 B3GNT2 B3GNT7 B4GALT2 BBX BCAS2 BLZF1 BMP8A BRDT BSN BTC C1orf21 CACNA2D2 CACNA2D3 CAD CAMTA1 CAPN8 CASP8 CASR CASZ1 CC2D1B CCDC12 CCDC148 CCDC93 CCL20 CCN1 CCR3 CD164L2 CD8A CDK18 CELF3 CEP44 CEP68 CERKL CERS2 CHIT1 CHMP2B CIMAP2 CLDN18 CLK2 CLPTM1L CMPK2 CNIH4 CNNM4 CNTN4 COL9A2 COP1 COQ2 CREB1 CREG2 CRY2 CSMD2 CSRNP1 CTNNA2 CTNNBIP1 CUL3 CYP4V2 CZIB DCAF4L1 DCAF8 DENND1B DENND4B DGKG DHRS3 DHX15 DIS3L2 DNAH1 DNAJB11 DNAJC13 DNAJC27 DOCK10 DYNC2LI1 E2F2 ECT2 EEFSEC EFCAB14 EIF2AK2 EIF2B3 EIF4E EIPR1 ELF2 EML6 EPB41 ERBB4 ERI3 ERVMER34-1 ESPN EXOG EYA3 FAM168B FAM193A FAM194C FAM20B FAM3D FBLIM1 FBLN2 FER1L5 FGFRL1 FHAD1 FHIT FIP1L1 FMOD FOSL2 FOXP1 FRYL GAD1 GAK GALNT2 GAREM2 GATAD2B GBA1 GJA5 GLI2 GLMP GNB4 GNRHR GOLGB1 GORAB GPBAR1 GPR137B GPR75-ASB3 GPR88 GRB14 GRHL1 GRIK3 GSK3B GUCY1B1 GUF1 GYPC HADH HCN3 HDAC1 HDAC4 HDLBP HEATR1 HEMK1 HGFAC HIPK1 HIVEP3 HMGCL HPGDS HRH1 HSD11B1 HTT HYAL2 HYI IBA57 ICE1 IFFO2 IFT122 IFT172 IGFBP2 IGSF8 IHO1 IL17RD INKA2 INO80B INTU IPO13 ITGA6 ITGB5 ITPR1 KCNAB2 KCNC4 KCNK12 KCTD18 KIAA0232 KIAA2012 KIFAP3 KLF15 KLF17 KLHL12 KLHL29 LAMB2 LDLRAP1 LEKR1 LHX6 LIMD1 LIMS1 LONRF2 LPGAT1 LRIG2 LRRC8D LTBP1 LYPLA2 LYZL4 MACF1 MAEL MAL MAML3 MAP10 MAP2 MAP3K20 MAP4 MARS2 MASP2 MCCC1 MCOLN2 MCOLN3 MEMO1 METTL5 MGLL MMRN1 MNMIP1 MOB3C MORC1 MRFAP1 MRPL1 MRPL47 MRPS15 MSH4 MTERF4 MTMR14 MUC4 MXD1 MYO1B MYOG MYSM1 MYT1L NAV1 NBAS NCK2 NECTIN4 NEK2 NELFA NES NFIA NFKBIZ NFU1 NFYC NHSL3 NIBAN1 NISCH NMD3 NPHP4 NRP2 NSL1 NSUN7 NUCKS1 NUDC NUDT16 NUP210 NVL OBSCN OLFML2B OMA1 OSBPL10 OSTC OTUD3 OXER1 PANK4 PARD6G PARL PCNX2 PDE5A PGBD2 PIGG PLCH1 PLCL2 PLEKHA6 PLOD1 PLXNA2 POC1A PODXL2 POLN POMGNT1 PPM1L PPP3CA PPT1 PRDM16 PRDM2 PRKCZ PRPF38B PRR23A PRSS38 PSMD6 PTH1R PTPN4 PTPRG PUS10 QDPR QRICH1 RAB25 RAB3GAP1 RAB43 RAB5A RAD54L RALGPS2 RAP1GAP RBM44 RBMS1 RBSN RCC2 RERE RIMS3 RNF144A RNF207 RNF4 RNPC3 RNPEPL1 ROBO2 RPL11 RPL22L1 RPL32 RPRD2 RPS6KC1 RRM2 RSRC1 RWDD4 S100PBP SAMD11 SCG2 SCMH1 SDE2 SEC13 SELENOK SENP7 SEPSECS SFPQ SFXN5 SGCD SH3BP5 SH3RF3 SHROOM3 SKI SLAMF8 SLC10A7 SLC16A1 SLC16A14 SLC1A7 SLC22A13 SLC26A6 SLC35F3 SLC41A1 SLC41A3 SLC44A3 SLC45A4 SLC49A3 SLC5A9 SLC66A3 SLC6A19 SLC6A6 SLC6A9 SLC9A9 SMAP2 SMARCA5 SMYD3 SNAP47 SNAPIN SNRNP200 SNRPG SP100 SP110 SP3 SPATA4 SPATA6 SPOPL SPRED2 SPSB1 SPTBN1 SRGAP3 SRRM1 SRSF11 ST3GAL3 ST6GAL1 STARD7 STIM2 STK39 STK40 STPG1 STRIP1 STX18 STX6 SUCO SZT2 TAF12 TBC1D1 TBL1XR1 TET3 TEX264 TFCP2L1 TFDP2 TFG THADA THBS3 THRAP3 TMCO4 TMEM108 TMEM144 TMEM44 TNFRSF25 TNIK TNS1 TRAK1 TRIM11 TRMT10C TRNP1 TSGA10 TSPAN9 TTC21B TTC32 UBE2E1 UBE2E3 UBE2F UBE4B UBIAD1 UGGT1 UNC80 USF3 USP24 USP33 UVSSA VEPH1 VILL VPS45 VPS54 VPS8 VWA3B WDCP WDR26 WDR75 WLS WNT5A XRN1 YEATS2 YTHDF2 ZAP70 ZBED11 ZBTB17 ZBTB40 ZBTB48 ZC3H8 ZDHHC18 ZEB2 ZFYVE9 ZGRF1 ZKSCAN7 ZMPSTE24 ZMYM4 ZNF197 ZNF362 ZNF496 ZNF589 ZNF660 ZNF669 ZNF684 ZNHIT6

Column: 41598_2025_99258_MOESM3_ESM.xlsx-Sheet1-LightGBM_feature_list
Genes (965): A4GALT AACS ABCB9 ABCC4 ABCD4 ABCG1 ABHD11 ABHD2 ABI2 ABR ABTB1 ACBD3 ACLY ACSF2 ACSL1 ACSS1 ACSS2 ACTL6A ACTN1 ADAM12 ADAP1 ADAP2 ADARB2 ADCK1 ADI1 ADK ADSS1 AEBP2 AFG3L2 AGAP3 AGBL2 AIFM3 AK5 AK7 AKAP1 AKAP13 ALDH3B2 ALPK2 ALPK3 AMN1 AMPD2 ANK1 ANK2 ANKRD11 ANKRD33B ANKRD42 ANKRD6 ANO7 AOPEP AP3B1 AP3B2 APEH ARAP3 ARFGAP2 ARFGEF1 ARGLU1 ARHGAP12 ARHGAP15 ARHGAP22 ARHGAP26 ARHGAP33 ARHGEF10L ARHGEF7 ARID1A ARID1B ARL4D ARMC5 ARRDC5 ASAP1 ASB10 ASF1B ASNSD1 ATG4C ATM ATP2B2 ATP6V0A2 ATP6V0D1 ATP6V1F ATP6V1H ATP9A ATRN ATXN1L B3GNT2 B3GNT7 B4GALT2 B4GALT5 BAD BBLN BBX BCAS3 BCL11B BCL2 BCO2 BEND2 BFSP1 BICDL1 BLMH BLOC1S5 BLZF1 BMERB1 BMP8A BRD3 BRDT BRIP1 BRMS1 BRPF3 BRSK2 BSN BTBD9 C15orf40 C18orf21 C1orf21 C20orf96 C5orf34 C9orf152 CACNA1C CACNA1I CAD CALCOCO2 CALD1 CALN1 CAMK2B CAMKK1 CAND1 CAPN8 CARS2 CASKIN1 CASKIN2 CASP8 CASR CATSPERG CBX7 CC2D1B CCDC116 CCDC12 CCDC125 CCDC33 CCDC57 CCDC85C CCDC93 CCL20 CCL28 CCN1 CCN5 CCNA1 CCNG1 CD82 CDADC1 CDC25B CDH15 CDH19 CDH23 CDHR5 CDYL CEMIP CENPN CEP152 CEP44 CERKL CHD6 CHEK2 CHFR CHID1 CHIT1 CHLSN CHMP2B CHN1 CHRDL2 CHST8 CHTF8 CILP2 CIMAP1D CLDN12 CLDN18 CLEC16A CLIP3 CLPSL2 CLPTM1L CMPK2 CNBD2 CNIH4 CNOT8 CNTN4 COA1 COG3 COL11A2 COL6A2 COL9A2 COMMD10 COMT COP1 COPB1 COPZ1 COQ10A CORO2B CPNE6 CRYBB1 CSMD2 CSTPP1 CTDP1 CTIF CTNNA1 CTNNA2 CTNNA3 CTNNBL1 CUL3 CUX1 CYFIP1 CZIB DCAF4L1 DCAF7 DCAF8 DCTN3 DDX39A DDX52 DENND1A DENND3 DENND4B DEXI DGKA DHCR7 DHRS3 DHRS7 DHX38 DICER1 DIP2C DLGAP1 DLK2 DLL1 DMAC2 DNAAF5 DNAH1 DNAH17 DNAJB1 DNAJC13 DNMT1 DOCK1 DOCK10 DPF3 DPP7 DRG2 DTD2 DUSP6 DYNC2LI1 E2F1 E2F2 ECT2 EFR3B EHBP1L1 EHD2 EIF2AK2 EIF3A EIF4E ELAVL1 ELFN2 ELL2 ELMO1 EMC1 EMC9 EMG1 EMILIN2 EMILIN3 ENGASE ENY2 EPB41 EPC1 EPHB4 EPN3 EPS8 ERBB4 ERBIN ERGIC1 ERI3 ERO1A ERVMER34-1 ESPN ESRRB ETHE1 EXOC4 EXT1 EYA3 F2 F2RL3 FABP6 FADS6 FAM120B FAM171A1 FAM193A FAM3D FANCL FBLIM1 FBRSL1 FBXL13 FBXL19 FBXO10 FBXO21 FBXO31 FBXW8 FER1L5 FERMT1 FGFRL1 FHIT FKBP5 FLCN FMNL1 FOXC2 FOXK2 FOXN3 FOXP1 FOXRED2 FPGS FRA10AC1 FRMD1 FRMD3 FRMD4A FSTL4 FUS FZR1 GABARAPL2 GALNT16 GALNT2 GALNT8 GAN GAREM1 GAREM2 GAS7 GBA1 GDNF GFOD1 GGACT GIT2 GJA5 GLCCI1 GLMP GMFB GNAS GNB4 GNG7 GNRH2 GOLGB1 GP2 GPBAR1 GPC2 GPR137B GPR88 GPRC5B GPRC5C GRB14 GRIK3 GRIN3B GRIP1 GRK5 GSE1 GSR GTF3C6 GUF1 GYPC GZF1 H1-4 HAPSTR1 HCN3 HDAC4 HDLBP HEATR1 HGFAC HIC1 HIPK1 HNRNPUL1 HOOK2 HPGDS HSD11B1 HSD17B1 HSPH1 HTT HUS1 IBA57 ICE1 ID1 IFNA5 IFT122 IFT81 IGF2R IGFALS IGFBP2 IGFBP5 IHO1 IL17RD IL4R ILF3 IMPA1 IMPA2 ING3 INO80 INO80B INPP5A INPPL1 INSM1 INTU ISLR ITGA2B ITGA6 ITGA7 ITGB5 ITGB8 ITPK1 ITPR1 ITSN1 IVD IZUMO2 JOSD1 KAT6B KCNC1 KCNIP1 KCNJ15 KCNJ4 KCNK12 KCNK15 KCNQ5 KCTD18 KCTD19 KCTD5 KDM2B KDM4B KIAA0319 KIAA0930 KIAA1586 KIF23 KIFAP3 KLF15 KLHL36 KMT2E KNDC1 KPNB1 KREMEN1 KREMEN2 KRIT1 KRR1 KRT35 L3HYPDH LAMB2 LAPTM4B LARP4 LCA5L LEKR1 LEO1 LHX6 LIMD1 LIMK1 LIMS1 LMF1 LONP1 LRRC59 LRRC8D LRRFIP1 LRRFIP2 LRRIQ1 LTBP1 LYN LYPLA2 LYSMD3 LYZL4 MAD1L1 MAEL MAGIX MAML1 MAML3 MAP2K4 MAP3K14 MAP4 MAP7D2 MAPK8IP3 MAPKAP1 MATK MBD3 MCC MCCC1 MCCC2 MCF2L MCRS1 MED13L MEGF11 MEMO1 METRNL MFAP4 MGLL MGRN1 MID1 MIS12 MISP MLLT1 MMP17 MOB3C MORC3 MPC1L MPRIP MRAP MRC2 MRFAP1 MRPL34 MSANTD2 MSH4 MSI2 MSRA MSS51 MTCL1 MTERF4 MTHFD1L MTMR14 MTMR9 MUC4 MVB12B MVP MXD1 MYBL2 MYBPC1 MYL12B MYO10 MYO18A MYO6 MYO7A MYO9B MYSM1 MYT1L NADK2 NAGA NAGLU NAV1 NBAS NCOR2 NDRG4 NDUFA12 NDUFA3 NECTIN4 NEK6 NEO1 NES NEURL1 NFAM1 NFAT5 NFATC1 NFATC2 NFU1 NFX1 NHSL2 NIN NIPA1 NIPSNAP1 NISCH NLRP9 NLRX1 NOTCH3 NPBWR2 NPHP4 NR2E3 NRP2 NSL1 NSUN6 NTN4 NUCKS1 NUDC NUMBL NUP210 NUP42 NVL NXN OBI1 OBSCN OCA2 OLFML2B OLR1 OMA1 OPCML OPLAH OR52H1 OSGIN2 OTUD3 OVCH2 OXER1 P2RY6 PACSIN2 PACSIN3 PALD1 PAM PAPLN PAQR5 PARG PARL PARP11 PCBP3 PCCA PCDH15 PCNA PCNX1 PDCD7 PDE5A PFKFB3 PFKP PGBD2 PHAF1 PHF21A PHIP PIGH PIK3AP1 PIK3R6 PISD PIWIL2 PLAGL1 PLCE1 PLCG2 PLCL2 PLEC PLEKHG6 PLEKHO2 PLIN1 PLOD1 PML PNMT PODXL2 POFUT2 POLA2 POLN POLR2B POMK POMT2 PPARGC1B PPFIBP2 PPIL2 PPM1L PPME1 PPP2R1A PPP3CA PPP4R3A PPRC1 PRDM16 PRKCB PRKCZ PRMT7 PRPF38B PRPF39 PRPSAP2 PRR23A PRR7 PRRC2A PRX PSMD6 PSME3IP1 PSPN PTGDR2 PTH1R PTK2 PTPRG PTPRN2 PTPRS QDPR QRICH1 R3HDM2 RAB11FIP4 RAB27A RAB35 RAB3GAP1 RAB43 RAB8A RABEP1 RACGAP1 RALGPS1 RANBP3 RAP1B RAPGEF1 RARG RASA3 RASL10B RBM19 RBM44 REEP3 RELA RERE REXO1 RFWD3 RFX2 RGS9 RHBDL3 RHEBL1 RHPN1 RIN3 RNASEH2B RNASET2 RNF126 RNF185 RNF213 RNF4 RNF40 RNF44 RNPC3 ROBO2 RPGRIP1L RPL11 RPL30 RPL32 RPS12 RPS15A RPS29 RPS9 RPTOR RRP1 RSRC1 RTN4RL1 RTRAF RUFY1 RYR3 S100PBP SACS SAMD10 SAMD11 SAMM50 SCAF1 SCN2B SEC13 SEC23B SEC24A SENP7 SERPINB6 SETD1A SETD1B SFSWAP SGCD SGK1 SGSM2 SGSM3 SH3RF3 SHMT2 SIDT2 SIGLEC1 SIRPD SIRPG SKI SLC10A5 SLC12A4 SLC12A6 SLC16A14 SLC22A13 SLC22A17 SLC25A28 SLC25A39 SLC26A2 SLC29A3 SLC35B4 SLC37A1 SLC41A1 SLC44A2 SLC45A4 SLC47A1 SLC49A3 SLC4A8 SLC5A10 SLC66A2 SLC66A3 SLC6A9 SLIT1 SLIT3 SMAD4 SMCO4 SMG6 SMOC2 SMPD3 SMYD3 SNAP47 SNAPIN SND1 SNRPB SNRPB2 SNTB2 SNX29 SNX8 SOHLH2 SOX4 SP1 SP100 SP110 SPATA2 SPDL1 SPG7 SPOPL SPRED2 SPSB1 SPTB SPTBN1 SRC SRGAP3 SRRM2 SRRT SRSF11 ST3GAL3 STAC3 STAT3 STK10 STK39 STRAP STRIP1 STX4 STX8 SUCO SULF1 SYCP3 SYN3 SYNE3 SYNJ2 SYNPO SYNRG TAB2 TAF4 TAF6L TAOK3 TAP2 TAX1BP1 TBC1D7 TBL3 TBXA2R TBXAS1 TDRD12 TDRD6 TEAD4 TENT4B TET1 TET3 TEX101 TEX12 TFCP2L1 TGFBI TGM3 THOC2 THRA THRAP3 TIAM1 TIGAR TIGD3 TIMELESS TIMM22 TJAP1 TLL2 TLN1 TMCO4 TMEM219 TMEM266 TMEM44 TMEM70 TMEM94 TNFRSF10B TNFSF9 TNKS2 TNPO2 TNS3 TOLLIP TOMM20L TOP3B TP53 TP53INP1 TPCN2 TPM4 TRAF5 TRIM11 TRIM27 TRIM39 TRIM44 TRIP4 TRMT10C TRPM4 TRPV1 TRPV5 TSC22D1 TSGA10 TSLIG3C TSNARE1 TSPAN18 TSPAN9 TSSK4 TTC19 TTC32 TTC7B TTPAL TTR TXNRD1 TYSND1 UBAC2 UBE2E1 UBE2E3 UBE2F UBE4B UBR2 UBTD1 UBXN6 UGGT1 UHRF1 ULK2 UNC119 UNC5A UNC5CL UNC80 UQCC1 USP24 USP33 VAV2 VILL VOPP1 VPS33A VPS35L VPS51 VRK3 WDCP WDFY4 WDR4 WDR59 WDR70 WDR90 WLS WRNIP1 WSCD1 XRCC6 YEATS2 YIF1A YJU2B YPEL3 ZAP70 ZBTB4 ZBTB40 ZBTB48 ZBTB9 ZC3H13 ZC3H3 ZDHHC5 ZDHHC7 ZEB2 ZFAND4 ZFHX3 ZFTRAF1 ZFYVE16 ZFYVE9 ZGRF1 ZKSCAN7 ZMPSTE24 ZMYND11 ZNF121 ZNF174 ZNF197 ZNF267 ZNF282 ZNF311 ZNF354A ZNF397 ZNF419 ZNF443 ZNF446 ZNF451 ZNF48 ZNF488 ZNF496 ZNF497 ZNF517 ZNF589 ZNF614 ZNF660 ZNF669 ZNF684 ZNF784 ZNRF3 ZSCAN26
